Paper: PMC3627672
Gene lists read by software from the paper's tables and supplementary files (Rummagene). Names were converted to human gene symbols, whatever the organism studied; row order is not kept.

Column: auto-9-581.nxml--Target_protein
Caption: = ΔCtExp−ΔCtCon. The sequences of the primers used for the amplifications are shown in **Table 2**  Table 2. Primer sequences used for qPCR analysisATG4BATG5ATG7LC3ALC3BBCN1LAMP1LAMP2aATP6V0A2ATP6V1B2ATP6V1C1ATP6V1G1ATP6V1G2
Genes (13): ATG12, ATG5, ATG7, BECN1, CTSB, CTSD, LAMP1, LMNA, M6PR, MAP1LC3B, RAB7A, SQSTM1, TUBB

Column: auto-9-581.nxml--Gene_symbol
Genes (11): ATG4B, ATG5, ATG7, ATP6V0A2, ATP6V1B2, ATP6V1C1, ATP6V1G1, ATP6V1G2, LAMP1, MAP1LC3A, MAP1LC3B
